Paper: PMC9886283 (part 222 of 238)
Gene lists read by software from the paper's tables and supplementary files (Rummagene). Names were converted to human gene symbols, whatever the organism studied; row order is not kept.

Column: Table1.XLSX-target_module_dn_symbol-Unnamed_194
Caption: Click here for additional data file
Genes (2489): AAAS AAR2 AARS1 AATF ABCA3 ABCC1 ABCE1 ABCF1 ABCG1 ABHD10 ABHD18 ABHD8 ABLIM1 ACACA ACADSB ACE ACKR3 ACLY ACOT13 ACOT8 ACOT9 ACSL3 ACSL4 ACSL5 ACSM5 ACSS3 ACTB ACTC1 ACTMAP ACTN1 ACTR1A ACTR6 ADAMTS1 ADAP2 ADCY3 ADCY7 ADGRB2 ADGRB3 ADH1B ADH5 ADK ADO ADORA2B ADTRP AFAP1 AFDN AFG3L2 AGAP2 AGFG1 AGPAT2 AGPAT4 AGPS AGRN AIFM1 AIMP1 AKAP17A AKAP5 AKAP6 AKAP7 AKR1B1 AKR1B10 AKR1C1 AKR7A2 AKR7A3 ALAD ALDH18A1 ALDH3A1 ALDH3B1 ALDH9A1 ALDOB ALG6 ALKBH4 ALOXE3 ALPK1 AMD1 AMPD1 AMPH AMT ANAPC13 ANAPC2 ANGPTL4 ANGPTL7 ANKHD1 ANKRA2 ANKRD46 ANKRD6 ANP32B ANP32E ANPEP ANXA10 ANXA2 ANXA3 ANXA4 ANXA5 ANXA6 ANXA7 ANXA9 AOC2 AOX1 AP1B1 AP1G1 AP1S1 AP2A2 AP2S1 AP3B2 AP3D1 AP4E1 APBA2 APBB3 APEX1 APH1B APOBEC3G APOBR APOM ARB2A ARC ARCN1 ARHGAP1 ARHGAP19 ARHGAP22 ARHGAP5 ARHGDIA ARHGDIB ARHGEF10 ARHGEF10L ARHGEF11 ARHGEF15 ARHGEF28 ARHGEF7 ARID3A ARL6IP1 ARL6IP4 ARL8B ARMCX4 ARMH3 ARNT2 ARPC1B ARPC5 ARPC5L ARPP19 ARSB ASAP1 ASB9 ASCC3 ASF1A ASIC3 ASL ASNS ASPA ASPSCR1 ASS1 ASXL1 ATAD2 ATF4 ATF5 ATF6 ATG14 ATG2A ATG4B ATMIN ATOX1 ATP11B ATP1A3 ATP1B3 ATP2B1 ATP2B3 ATP2C2 ATP5F1A ATP5F1B ATP5F1C ATP5F1D ATP5IF1 ATP5MC2 ATP5ME ATP5MJ ATP5PD ATP5PF ATP6AP1 ATP6AP2 ATP6V0A2 ATP6V0B ATP6V0E1 ATP6V0E2 ATP6V1G1 ATP8A2 ATPAF2 ATXN1 AURKA AURKB AUTS2 AVPR1A AZI2 B3GALT2 B3GALT4 B3GAT1 B3GNT3 B4GALT7 BAD BAHD1 BAIAP3 BANF1 BANP BASP1 BAZ1A BAZ1B BBX BCAR3 BCCIP BCKDHB BCL2L14 BCL3 BCL7A BDH2 BECN1 BEND5 BEST1 BEX3 BFAR BHMT2 BICDL1 BIN1 BIRC5 BLK BLTP2 BLVRA BLZF1 BMI1 BMS1 BNC1 BNIP3 BOP1 BPTF BRAF BRCA2 BRD3OS BRD9 BRINP1 BRMS1 BRPF1 BSN BTBD1 BTBD2 BUB1 BUD23 BUD31 BZW1 BZW2 C10orf88 C12orf43 C1QBP C1orf116 C1orf159 C2CD3 C2CD5 C2orf68 C3AR1 C9orf40 CA14 CA2 CAB39L CACNA1A CACNA1C CACNA1H CACNB4 CACYBP CALCRL CALU CALY CAMK1G CAND2 CAPN11 CAPN2 CAPNS1 CARS1 CARS2 CASC3 CASD1 CASK CBFA2T3 CBFB CBR4 CBX4 CBX8 CCDC121 CCDC177 CCDC186 CCDC6 CCDC81 CCDC9 CCNA2 CCNB1 CCNB2 CCND1 CCNG2 CCNH CCNI CCNJ CCNJL CCR5 CCS CCT5 CCT6A CCT6B CCT7 CCT8 CD151 CD160 CD1C CD1D CD226 CD320 CD33 CD74 CD79B CD81 CD84 CD9 CD99 CDADC1 CDC20 CDC25A CDC25C CDC40 CDC42SE1 CDCA3 CDCA4 CDCA8 CDH13 CDH20 CDH9 CDK12 CDK20 CDK2AP2 CDK4 CDK5 CDK5R2 CDK5RAP3 CDK7 CDKL2 CDKN3 CDON CEACAM6 CELF1 CELSR1 CELSR2 CELSR3 CENPA CENPB CENPC CENPE CENPF CENPM CENPN CENPU CEP131 CEP170B CEP192 CEP55 CEP70 CETN3 CFAP410 CFAP45 CFAP46 CFP CGGBP1 CGRRF1 CHCHD3 CHD1L CHD5 CHD7 CHI3L2 CHKB CHMP2A CHMP4A CHMP7 CHN1 CHPF CHPF2 CHPT1 CHRDL1 CHRNA10 CHST1 CHST3 CIAO3 CIAPIN1 CIRBP CIT CKAP2 CKAP5 CKMT2 CKS2 CLCN2 CLCN4 CLEC10A CLEC16A CLEC1A CLEC2D CLEC5A CLEC7A CLINT1 CLIP4 CLOCK CLPP CLSTN3 CLTB CLUL1 CMA1 CMKLR1 CMTM6 CNDP2 CNIH3 CNN3 CNNM1 CNNM2 CNNM4 CNOT3 CNOT7 CNOT9 CNPY3 CNR1 CNR2 CNTN1 CNTN2 COA1 COA3 COA4 COASY COBL COG2 COIL COL1A1 COL4A2 COL4A5 COL5A3 COL8A1 COL9A1 COL9A2 COLGALT1 COMMD10 COMMD4 COMT COPB1 COPB2 COPS6 COQ10B COQ2 COQ3 CORO1C COTL1 COX15 COX5B COX6A1 COX6B1 COX6C COX7A2 COX7B COX8A CPLX2 CPNE3 CPSF1 CPSF4 CPTP CRABP2 CRBN CREBZF CREM CRH CRIP2 CROCC CRYL1 CRYZ CSDE1 CSF1R CSF2RA CSF3 CSNK1A1 CSNK1E CSNK1G1 CSNK1G2 CSRNP2 CSRNP3 CSRP1 CSTB CSTF2 CTBP2 CTDNEP1 CTDSPL CTF1 CTNND1 CTNS CTSK CTSL CTSO CUL1 CUL4B CUTC CWH43 CX3CL1 CXCL1 CXCL10 CXCL6 CXCR4 CXXC4 CYB5R3 CYBB CYC1 CYCS CYP20A1 CYP2D6 CYP39A1 CYP3A5 CYP4F11 CYP51A1 CYP7B1 CYTH1 CYTH4 DAAM1 DACT1 DAGLA DAPK1 DAPP1 DARS1 DAZAP1 DBR1 DCAF11 DCAF6 DCK DCLK2 DCN DCP1A DCTD DCTN1 DCXR DDIT4 DDOST DDX10 DDX11 DDX17 DDX18 DDX39A DDX5 DDX54 DEDD DEGS1 DEK DENND1A DENND1B DENND1C DENND2A DENND2B DENND4B DENND6B DENR DEPP1 DEPTOR DET1 DHFR DHRS1 DHRS7B DHRS9 DHX15 DHX40 DHX58 DHX9 DIAPH1 DIMT1 DIP2A DKC1 DKK2 DLD DLG3 DLG4 DMPK DMXL1 DNA2 DNAAF11 DNAJA3 DNAJB1 DNAJB5 DNAJB6 DNAJC10 DNAJC11 DNAJC17 DNAJC2 DNAJC22 DNALI1 DNMT3A DNPEP DOC2A DOCK9 DOLK DONSON DPH2 DPP3 DRAM1 DRAP1 DRC11 DRC4 DRC8 DRG1 DSC2 DSCC1 DSE DSG2 DSN1 DST DTL DTNB DTX3 DTYMK DUSP11 DUSP14 DUSP22 DUSP3 DYM DYNC1I2 DYNLT3 DYRK2 EAPP EBNA1BP2 EBP ECH1 ECHS1 EDAR EDIL3 EEF1A1 EEF1A2 EEF1AKMT3 EEF1E1 EEF2 EFCAB11 EFCC1 EFNA4 EFNB1 EIF1 EIF1AX EIF2AK3 EIF2B1 EIF2B4 EIF2S1 EIF2S2 EIF3B EIF3I EIF4A1 EIF4A3 EIF4EBP1 EIF4G1 EIF4H EIF5 EIF5A2 ELAVL2 ELF1 ELF4 ELK1 ELK3 ELK4 ELL ELOC ELOVL6 ELP1 EMC2 EMC3 EMC7 EMC8 EML3 EMP1 EMP3 EN1 ENGASE ENO1 ENOPH1 ENOSF1 ENTR1 ENTREP2 ENY2 EPB41L2 EPHB1 EPRS1 ERBB2 ERG28 ERH ERLIN1 ERMP1 ERN1 ERO1B ESD ESYT1 ETF1 ETFB ETNK2 ETNPPL ETV3 EXOSC4 EXOSC7 EXOSC8 EXOSC9 EXT1 EXTL3 EYA3 EZH2 F10 F12 FA2H FADS1 FAHD2A FAM111A FAM117A FAM131A FAM162A FAM169A FAM216A FAM222B FAM53C FANCA FANCI FANCL FASTK FASTKD4 FAU FBL FBXL18 FBXL7 FBXO2 FBXO28 FBXO3 FBXO5 FBXO7 FBXO9 FCGR3B FCHO1 FCMR FCN3 FCRL2 FERMT2 FEZ2 FGD2 FGF12 FGF14 FGF7 FGF9 FGFBP1 FH FHIT FIBP FICD FIRRM FIS1 FKBP14 FKBP3 FLCN FLNA FLNB FLOT2 FLRT1 FLT1 FLT4 FMOD FN1 FOCAD FOSL2 FOXD2 FOXJ2 FOXK2 FOXM1 FOXO3 FOXO4 FOXP3 FOXRED2 FRAT1 FRK FRMPD1 FRMPD4 FRS3 FRZB FSTL1 FTL FUBP1 FXYD1 FXYD5 FXYD7 FYB1 FZD6 FZD9 GAB1 GABPA GABRA2 GABRB1 GABRG2 GABRG3 GAD1 GAD2 GADD45A GADD45GIP1 GAL GAL3ST4 GALNT12 GALNT7 GAR1 GATD3 GCDH GCKR GCN1 GCNT1 GDF15 GDI1 GEMIN2 GEMIN4 GFRA2 GFUS GGCT GGT1 GIT1 GIT2 GJA1 GJA4 GJA5 GJB1 GJB3 GLB1L GLE1 GLI3 GLOD4 GLRX2 GLRX3 GLRX5 GLS2 GMFB GMNN GMPPA GMPR2 GMPS GNA11 GNAI2 GNAS GNAZ GNB2 GNB5 GNE GNG13 GNG4 GNLY GOLGA3 GOLT1B GORASP2 GOSR1 GPAA1 GPALPP1 GPBP1L1 GPC1 GPC5 GPD1L GPI GPR107 GPR132 GPR135 GPR153 GPR183 GPR22 GPR37 GPR37L1 GPR85 GPR87 GPRASP1 GPRASP3 GPRC5B GPX4 GPX7 GRB7 GRHL2 GRIA4 GRIK4 GRSF1 GRTP1 GRWD1 GSDMB GSK3B GSTA4 GSTK1 GSTO1 GTF2A2 GTF2F2 GTF2H5 GTPBP3 GTSE1 GZMM H1-10 H2AX H2BC11 H2BC5 HABP4 HACD1 HACD3 HADHA HAT1 HAUS3 HAUS4 HCFC1 HCFC1R1 HDAC6 HDLBP HEATR6 HEBP2 HECTD3 HELLS HIC1 HIC2 HIF1AN HIGD1B HIGD2A HILPDA HIPK2 HIRIP3 HLA-DOB HLA-DPB1 HLTF HMG20B HMGA1 HMGA2 HMGB1 HMGB2 HMGN1 HMGN2 HMGN3 HMMR HNRNPA2B1 HNRNPC HNRNPD HNRNPDL HNRNPF HNRNPM HOXA11 HOXA3 HOXB3 HOXB6 HOXC6 HPCA HPF1 HPS4 HPSE2 HRC HRH3 HS3ST1 HSBP1 HSD17B10 HSD17B11 HSD17B7 HSF2 HSF4 HSP90AA1 HSP90B1 HSPA5 HSPA6 HSPA9 HSPB7 HSPD1 HSPE1 HTATSF1 HTR1E HTR2A HTRA1 IARS2 IBTK ICA1 ICAM2 ICAM3 ICMT IDH1 IDI1 IDS IDUA IER3 IFIH1 IFITM2 IFITM3 IFNAR1 IFRD1 IFRD2 IFT20 IFT52 IGBP1 IGF1R IGFBP3 IGFBP4 IGHMBP2 IGSF9B IL10RA IL13RA2 IL1R1 IL21R IL24 IL36R IL4R IL6ST ILK IMP3 IMPA1 IMPDH2 ING3 INHBB INPP5A INPP5E INSIG1 INTS12 INTS6 IPCEF1 IPO7 IPO9 IQSEC3 IRAK3 IRX4 ISG15 ISG20 IST1 ISYNA1 ITFG1 ITGA1 ITGA4 ITGA7 ITGB1 ITGB1BP1 ITGB2 ITM2A ITM2B ITM2C ITPR2 ITPR3 IZUMO4 JARID2 JCAD JMJD6 JPH2 KANK2 KANK3 KANSL2 KARS1 KAT6A KAT7 KATNA1 KAZALD1 KCNA1 KCNA5 KCNAB3 KCNB1 KCNC4 KCNJ16 KCNJ9 KCNK10 KCNK2 KCNK3 KCNMB3 KCNN3 KCNN4 KCNQ2 KCNV1 KCTD14 KCTD17 KCTD7 KDELR2 KDM3A KDM4B KDM4C KDM6A KHDC4 KHDRBS2 KHNYN KIAA0319 KIAA0586 KIAA1549L KIF11 KIF13B KIF17 KIF1C KIF20A KIF20B KIF2C KIF3A KIF5C KIFC1 KIRREL1 KLF12 KLF3 KLHL25 KLHL3 KMO KMT5A KNL1 KPNA1 KPNA2 KPNA5 KREMEN2 KRT10 KRT18 LACTB2 LAD1 LAIR1 LAMB4 LAMC1 LANCL1 LARP4 LARP7 LAT2 LBR LCMT1 LCMT2 LCOR LDB2 LDB3 LDHB LDLRAP1 LETMD1 LHCGR LHX2 LILRA2 LILRB3 LILRB4 LIN7A LIN7C LMBR1L LMF1 LMNB1 LMNB2 LMO1 LMO3 LMTK2 LONRF3 LPGAT1 LRP5 LRP6 LRP8 LRPPRC LRRC36 LRRC59 LRRFIP2 LSAMP LSG1 LSM3 LSM4 LSM7 LSM8 LTBP4 LUZP2 LZTS3 MAB21L4 MACF1 MACROD1 MAD2L1 MADCAM1 MAG MAGED1 MAGI2 MAML1 MAN2A2 MAN2B1 MAP2K1 MAP3K12 MAP3K5 MAP3K7CL MAP4 MAP4K3 MAP4K4 MAP4K5 MAPK14 MAPK1IP1L MAPK8IP2 MAPKAPK5 MAPRE1 MAPRE3 MARCKS MARF1 MARK1 MAST1 MAT2B MAU2 MB MBD1 MBTD1 MCAM MCF2 MCM10 MCM4 MCM5 MCM6 MCM7 MCRS1 MDFIC MDM2 MDM4 MEA1 MECR MED13 MED22 MED24 MED28 MED7 MEIS1 METTL17 METTL8 METTL9 MEX3C MFHAS1 MGAT1 MGAT2 MGMT MGRN1 MGST2 MICALL1 MID2 MIF MINDY1 MINPP1 MIPEP MIS12 MIS18A MKI67 MKRN2 MLEC MLF1 MLF2 MLH3 MLLT10 MLST8 MMD MMP2 MMP3 MNMIP1 MNS1 MOK MON1B MORC4 MORF4L2 MOXD1 MPC2 MPHOSPH10 MPHOSPH6 MPHOSPH9 MPP2 MPPED1 MPZL1 MPZL2 MR1 MRC2 MREG MRPL17 MRPL20 MRPL22 MRPL23 MRPL24 MRPL3 MRPL46 MRPL48 MRPL49 MRPL58 MRPS14 MRPS15 MRPS16 MRPS2 MRPS22 MRPS30 MRPS33 MRPS34 MRPS35 MRPS7 MSH3 MSN MSR1 MST1 MT2A MTCL2 MTERF1 MTG1 MTHFD1 MTHFD2 MTHFSD MTIF2 MTM1 MTMR3 MTMR6 MTSS2 MUC5B MYBBP1A MYBPC3 MYBPH MYCBP MYL12A MYLIP MYO10 MYO1B MYO1C MYO1D MYO7A MYOF MYOZ2 MZT2A N4BP1 N4BP2L2 NAA10 NAA50 NADSYN1 NAE1 NAGK NAGPA NAP1L1 NAP1L2 NAP1L3 NAP1L4 NAPA NAT10 NAXD NCAPG NCAPG2 NCAPH NCAPH2 NCBP2 NCK2 NCLN NCOA6 NCOR2 NDC1 NDFIP1 NDNF NDRG2 NDRG4 NDST3 NDUFA10 NDUFA8 NDUFB1 NDUFB3 NDUFS8 NEB NEBL NEIL3 NEK1 NEK2 NEK9 NELFCD NENF NEU1 NEU3 NEUROD2 NF1 NFE2 NFE2L3 NFIX NFKB1 NFKBIA NFU1 NFYC NHLH1 NHP2 NIN NIP7 NIPA2 NIPSNAP1 NISCH NIT2 NKX2-2 NKX3-1 NLGN1 NLGN3 NLRP3 NME4 NMI NMNAT2 NMT1 NMU NNAT NNT NOCT NOL11 NOLC1 NONO NOP10 NOP16 NOP56 NOS3 NOSIP NOTCH2 NOVA2 NPAT NPC2 NPEPL1 NPL NPM1 NPM3 NPR2 NPY NPY1R NQO1 NR2F2 NR2F6 NR5A2 NRBP1 NRDC NRIP1 NRTN NSA2 NSDHL NSFL1C NSL1 NSUN6 NT5E NT5M NUBP1 NUBPL NUCKS1 NUDC NUDT18 NUMA1 NUP155 NUP160 NUP37 NUP58 NUP62 NUP85 NUP88 NUP93 NUP98 NVL NXPH4 OBI1 ODR4 OGDHL OGFOD2 OIP5 OLFML1 OMD OMG OPRL1 OR12D2 ORC2 ORC5 ORC6 ORM1 ORMDL2 OSBPL10 OSER1 OTUD4 OXA1L OXCT1 OXSM OXSR1 OXTR P2RX1 P2RY1 P2RY2 PA2G4 PABPC1 PACC1 PADI2 PAFAH1B1 PAFAH1B3 PAICS PAK4 PAK5 PALM PALMD PALS1 PANK3 PAOX PAPOLA PAPPA PARP1 PARP16 PARP2 PARP4 PARVA PATJ PATZ1 PAXBP1 PAXIP1 PBRM1 PCBD1 PCBP2 PCCB PCDH1 PCDH12 PCDHA9 PCDHB11 PCLO PCM1 PCMT1 PCNP PCNX1 PCSK6 PCSK7 PCYOX1L PCYT1A PCYT1B PDCD1LG2 PDCD2 PDCD4 PDCD5 PDE4B PDE7B PDGFC PDGFD PDGFRB PDHB PDIA2 PDIA3 PDK2 PDK4 PDLIM2 PDLIM4 PDPN PDS5A PDSS2 PDYN PEBP1 PEF1 PEG10 PELI2 PEPD PEX3 PFAS PFKL PFKP PFN1 PGAM1 PGAP1 PGM5 PGP PHACTR4 PHB1 PHB2 PHC3 PHGDH PHKA2 PHKB PHKG1 PHLDA3 PHLPP2 PHTF1 PHYH PI3 PI4K2A PIAS2 PID1 PIGF PIGH PIGK PIGP PIK3CA PIK3R5 PIN1 PIP4K2A PIP4K2B PIP4K2C PITPNB PITPNC1 PITPNM1 PITRM1 PJA2 PKM PKMYT1 PKN1 PLA2G2A PLA2G3 PLAAT1 PLAUR PLCH1 PLCH2 PLCXD1 PLEKHF1 PLEKHF2 PLEKHH3 PLGRKT PLK1 PLOD3 PLP2 PLS1 PLTP PLXNA2 PLXNB2 PMF1 PMM2 PMPCA PMVK PNISR PNKP PNMA1 PNN PNOC PNP POFUT1 POLD1 POLD2 POLD4 POLI POLL POLR2D POLR2F POLR2G POLR2I POLR2K POLR2L POLR3D POM121 POMGNT1 POR POU2F1 POU3F3 PPA2 PPARA PPAT PPFIBP1 PPIA PPIB PPIH PPIP5K1 PPM1E PPM1G PPP1CA PPP1R14B PPP1R3A PPP1R8 PPP1R9A PPP2R2A PPP2R3C PPP2R5A PPP2R5C PPP2R5E PPP3CA PRAMEF10 PRC1 PRDM1 PRDM13 PRDM5 PRDX1 PRDX3 PRDX4 PRELID3A PRELP PRKAB2 PRKACA PRKACB PRKAG1 PRKAR2B PRKCI PRKDC PRMT1 PRMT5 PROCR PRORP PROZ PRPF31 PRPF38B PRPF39 PRPF4 PRPS1 PRR5 PRR7 PRRG2 PRSS16 PRSS21 PRSS23 PRUNE1 PRUNE2 PSAT1 PSD4 PSIP1 PSKH1 PSMA3 PSMA4 PSMA7 PSMB1 PSMB4 PSMB5 PSMB6 PSMB7 PSMD13 PSMD14 PSMD2 PSMD3 PSMD4 PSMD8 PSMD9 PSME1 PSMG1 PSMG2 PSRC1 PSTPIP1 PTCD3 PTEN PTER PTGDS PTGES3 PTGS2 PTK2B PTMA PTMS PTOV1 PTP4A2 PTPN12 PTPN9 PTPRC PTPRE PTPRN PTPRO PTPRU PTTG1 PUF60 PUS7 PWP1 PXDC1 PXMP4 PYCR1 PYGL QDPR QSER1 RAB11A RAB11FIP3 RAB11FIP5 RAB14 RAB28 RAB33B RAB36 RAB4A RAB5B RABAC1 RABEPK RAC1 RACGAP1 RACK1 RAD51 RAD51AP1 RAD51C RAD51D RAD52 RAD54B RAD9A RAF1 RAI14 RALGPS1 RALY RALYL RAN RANBP10 RANBP3 RANBP6 RAP1GAP2 RARG RARRES1 RARS1 RASAL2 RASGRP2 RASSF1 RBBP4 RBBP5 RBBP6 RBBP7 RBFOX1 RBM14 RBM26 RBM34 RBM38 RBMS1 RBMX2 RCAN1 RCBTB2 RCC1 RCL1 RCN1 RDH11 RDX RECQL REEP2 REEP4 REEP5 REPS2 RER1 RFC1 RFC2 RFC3 RFC5 RFK RFPL2 RFX2 RFXANK RFXAP RGCC RGS16 RGS17 RGS9 RHEB RHOA RHOBTB2 RHOBTB3 RIF1 RIMS1 RIT1 RLIG1 RMC1 RNF10 RNF122 RNF123 RNF139 RNF187 RNF31 RNF5 RNF6 RNH1 RNMT RNPEP RNPS1 RO60 ROBO1 ROBO3 ROGDI ROR2 RPA3 RPA4 RPAP2 RPAP3 RPIA RPL11 RPL12 RPL17 RPL19 RPL23A RPL24 RPL26L1 RPL27A RPL30 RPL31 RPL35A RPL36 RPL36AL RPL37A RPL41 RPL6 RPL7A RPLP1 RPRM RPS13 RPS14 RPS15A RPS19 RPS2 RPS20 RPS23 RPS24 RPS27 RPS27A RPS27L RPS29 RPS3 RPS4Y1 RPS5 RPS6KA1 RPS6KB2 RPS7 RPSA RRAGA RRAGB RRAGD RRAS RRN3 RRP1 RRP15 RRP1B RSAD1 RSF1 RSL24D1 RSRP1 RTF1 RTF2 RTN2 RTN3 RTN4 RTRAF RUNX1T1 RUNX3 RUSC2 RUVBL1 RUVBL2 RXRB RYR2 S100A10 S100A11 S100A4 S100A5 S100A6 S100A9 SAC3D1 SACK1E SACM1L SACS SAE1 SALL1 SAMD14 SAMD4B SAR1A SARAF SART1 SASH3 SBNO1 SBNO2 SCAF8 SCAMP2 SCAMP3 SCAMP5 SCAND1 SCARA3 SCD SCML1 SCN2B SCN4A SCN7A SCN8A SCO2 SCRIB SCRN1 SCRN3 SCYL3 SDC1 SDC4 SDF2L1 SDHB SEC11A SEC13 SEC14L5 SEC23A SEC23IP SEC61A1 SECISBP2L SELENOT SELP SELPLG SEMA3A SEMA4D SEMA6B SENP7 SEPHS1 SERBP1 SERINC1 SERPINA7 SERPINB13 SERPINB5 SERPING1 SERPINH1 SERTAD3 SET SETD1B SETD3 SETD5 SEZ6L SF3A1 SF3A3 SF3B1 SF3B2 SF3B3 SFMBT1 SFRP4 SFSWAP SGSM2 SGSM3 SH2B1 SH3BP2 SH3BP5 SH3PXD2A SH3TC1 SHOC2 SIGIRR SIRT4 SIRT5 SKA1 SKIC2 SKIC8 SKP1 SLAMF8 SLC10A3 SLC12A6 SLC12A9 SLC14A2 SLC16A10 SLC17A5 SLC1A2 SLC1A5 SLC22A3 SLC22A5 SLC24A1 SLC25A11 SLC25A20 SLC25A23 SLC25A37 SLC25A38 SLC25A44 SLC25A46 SLC25A5 SLC25A6 SLC27A5 SLC28A3 SLC2A4RG SLC2A5 SLC2A6 SLC34A2 SLC35A2 SLC35B1 SLC35D2 SLC37A4 SLC38A1 SLC38A10 SLC38A7 SLC39A1 SLC39A14 SLC3A2 SLC44A4 SLC49A3 SLC4A7 SLC50A1 SLC52A2 SLC66A2 SLC67A1 SLC6A8 SLC6A9 SLC75A1 SLC7A1 SLC7A10 SLC7A4 SLC7A5 SLC8A1 SLC8A2 SLC9A5 SLC9A8 SLCO1C1 SLCO3A1 SLIRP SLIT2 SLITRK3 SMARCE1 SMC1A SMC2 SMC3 SMC6 SMO SMPD2 SMTN SMUG1 SMYD3 SMYD5 SNAI2 SNAP29 SNAPC4 SND1 SNF8 SNRNP25 SNRNP40 SNRNP70 SNRPA SNRPD1 SNRPE SNRPF SNRPG SNU13 SNW1 SNX13 SNX6 SNX7 SORBS3 SORCS3 SORD SP3 SPAG1 SPAG7 SPATS2L SPCS1 SPDL1 SPEG SPHK2 SPINT1 SPN SPOP SPR SPRY2 SPRYD7 SPSB1 SPTAN1 SPTBN5 SPTSSA SRM SRP14 SRP72 SRPK2 SRPRB SRPX SRRD SRRM1 SRRT SRSF5 SRSF6 SRSF7 SS18L1 SSH3 SSNA1 SSPN SSR2 SSR4 ST14 ST3GAL2 ST6GALNAC4 ST8SIA3 ST8SIA4 ST8SIA5 STAMBP STARD13 STARD7 STAT6 STEAP3 STIL STK10 STK17A STK4 STS STUB1 STX10 STXBP1 STXBP2 STXBP5L STXBP6 STYK1 STYXL1 SUB1 SUCLA2 SUCLG1 SUCLG2 SUN2 SUPT20H SUPT3H SUPV3L1 SUV39H1 SWAP70 SYNCRIP SYNE3 SYNJ2BP SYNPO SYP SYT13 SYT5 TAC3 TACC3 TACO1 TAF10 TAF13 TAF1B TAF6L TALDO1 TANC2 TAS2R16 TBC1D2B TBC1D5 TBC1D8 TBCA TBCB TBCC TBPL1 TBX1 TBX6 TCEAL4 TCERG1 TCIRG1 TCN1 TCOF1 TCTN3 TDG TDP1 TEAD4 TECR TEF TEKT2 TENT4A TENT5A TENT5C TEP1 TERF2IP TET3 TFAP2A TFDP1 TFIP11 TFPI2 TFRC TGFA TGFB1I1 TGFB3 TGFBI TGFBRAP1 THADA THAP11 THBD THBS3 THRA THRAP3 TIA1 TIMELESS TIMM17A TIMM17B TIMP2 TIMP3 TIMP4 TIPIN TIPRL TK1 TKFC TKT TLCD3A TLE1 TLK1 TM2D3 TM6SF1 TMBIM4 TMBIM6 TMC5 TMCC2 TMCO1 TMED2 TMED3 TMEM109 TMEM123 TMEM127 TMEM134 TMEM14A TMEM185B TMEM204 TMEM208 TMEM222 TMEM258 TMEM38B TMEM51 TMEM63A TMEM74B TMEM8B TMEM94 TMEM97 TMOD2 TMPRSS2 TNFRSF10B TNFRSF10D TNFRSF11A TNFRSF17 TNFRSF21 TNFRSF4 TNFSF15 TNIP1 TNNC1 TNNT1 TNS4 TOMM20 TOMM22 TOMM34 TOP1 TOP2A TOP2B TOP3B TOPBP1 TOR3A TP53 TP73 TPBG TPM4 TPMT TPRKB TPSAB1 TPX2 TRA2B TRAF2 TRAFD1 TRAK2 TRAM2 TRAP1 TRIAP1 TRIB1 TRIM21 TRIM24 TRIM31 TRIM32 TRIM38 TRIM44 TRIM5 TRIM52 TRIP12 TRIP13 TRMT2B TRPM1 TSC2 TSEN2 TSHZ2 TSKS TSKU TSLIG3A TSNAXIP1 TSPAN14 TSPAN15 TSPAN2 TSPAN3 TSPAN5 TSPAN7 TSR1 TST TTBK2 TTC22 TTC27 TTC4 TTLL5 TUBB TUBB3 TUBB4B TUBB6 TUBG1 TUBGCP4 TULP4 TWF2 TWIST1 TXLNA TXNDC9 TXNRD1 TYMS U2AF2 U2SURP UBA5 UBAP2L UBB UBE2G1 UBE2G2 UBE2M UBE2O UBE2S UBE2V2 UBE2Z UBE3A UBE3B UBE3C UBE4A UBL4A UBN1 UBR4 UBXN4 UBXN6 UCHL5 UCK2 UFC1 UFSP2 UNC119B UNC13A UNC5C UQCR10 UQCRFS1 URM1 USB1 USF2 USO1 USP1 USP12 USP22 USP24 USP27X USP3 USP32 USP33 USP39 USP48 USP49 USP9X UTP11 UTP18 UVRAG VAMP1 VAT1 VAV2 VCPIP1 VDR VEGFA VHL VILL VIM VIPR1 VPS16 VPS33A VPS35 VPS37C VPS4A VPS51 VRK1 VSIG10 VTN WARS1 WASF2 WASHC4 WASHC5 WBP4 WDFY3 WDR1 WDR11 WDR12 WDR13 WDR18 WDR3 WDR43 WDR77 WEE1 WFDC2 WIZ WNT6 WT1 WWOX WWTR1 XBP1 XPO1 XYLT2 YARS1 YIF1A YIPF3 YIPF4 YLPM1 YME1L1 YTHDF1 YWHAB YWHAE YWHAQ ZBBX ZBED1 ZBTB14 ZBTB3 ZBTB7B ZC3H3 ZC3HAV1 ZCCHC14 ZDHHC6 ZFAND1 ZFHX2 ZFP64 ZFTRAF1 ZHX3 ZKSCAN4 ZKSCAN8 ZMAT4 ZMYM3 ZNF10 ZNF106 ZNF117 ZNF132 ZNF146 ZNF154 ZNF180 ZNF184 ZNF185 ZNF195 ZNF207 ZNF225 ZNF226 ZNF235 ZNF263 ZNF273 ZNF282 ZNF304 ZNF335 ZNF33B ZNF343 ZNF350 ZNF384 ZNF385D ZNF391 ZNF395 ZNF415 ZNF423 ZNF430 ZNF442 ZNF45 ZNF467 ZNF516 ZNF550 ZNF557 ZNF562 ZNF580 ZNF592 ZNF623 ZNF638 ZNF667 ZNF672 ZNF675 ZNF688 ZNF706 ZNF711 ZNF75D ZNF79 ZNF93 ZNHIT2 ZRSR2 ZWINT ZXDC
